Paper: PMC7569505
Source: Rummagene, which extracts columns of genes from supplementary tables. Genes are given as human symbols even where the study used another organism, and not in the table's order.

Column: v1.xml-Table_2-ID
Genes (5): CD36, GP2, GP5, GP6, GTPBP1
